Paper: PMC4838165
Gene lists read by software from the paper's tables and supplementary files (Rummagene). Names were converted to human gene symbols, whatever the organism studied; row order is not kept.

Column: mmr-13-05-3735.nxml--Gene
Caption: causing an increased risk of T2D, 77 SNP loci were identified in 37 genes (**Table V**)  List of 77 single nucleotide polymorphism loci in 37 genes identified in the present studyANK1ANKRD55BCAR1GRB14CAMK1DTSPAN8THADAADAMTS9BCL11AKCNQ1HNF1APRC1MADDADRA2AGLIS3SLC2A2C2CD4BPTPRDPEPDFITM2KCNK16MAEAPAX4GCC1KCNJ11CDKAL1HHEXSLC30A8WFS1TCF7L2
Genes (30): ADAMTS9, ADRA2A, ANK1, ANKRD55, BCAR1, BCL11A, C2CD4B, CAMK1D, CDKAL1, FITM2, GCC1, GLIS3, GRB14, HHEX, HNF1A, KCNJ11, KCNK16, KCNQ1, MADD, MAEA, PAX4, PEPD, PRC1, PTPRD, SLC2A2, SLC30A8, TCF7L2, THADA, TSPAN8, WFS1
